Paper: PMC10723566
Source: Rummagene, which extracts columns of genes from supplementary tables. Genes are given as human symbols even where the study used another organism, and not in the table's order.

Column: media-2.xlsx-S6_TP53_validation_SNVs-Closest_gene_s
Caption: age at diagnosis (reported as decade of diagnosis), and ER, PR and HER2 status (**Supplemental Information Tables 2**)  Table S1: List of TablesTable S2: TCGA DemographicsTable S3: METABRIC DemographicsTable S4: Welcome Trust Sanger Study DemographicsTable S5: TP53 Mutation ClassificationTable S6: TP53 Validation SNVsTable S7: PIK3CA Validation SNVsTable S8: Validation SNVs Assay 2Table S9: Validation SNVs Assay 3Table S10: Ancestry Informatic SNV AssaysTable S11: Ancestry Informative MarkersTable S12: AIM Validation GenotypesTable S13: PCR Primers for Sanger SequencingTable S14: Spielman Breast Cancer Cohort Study DemographicsTable S15: Total Cancer Care DemographicsTable S16: Nigerian Breast Cancer Study DemographicsTable S17: City of Hope Hispanic Study DemographicsTable S18: Banerji Study DemographicsTable S19: MyBrCa Study DemographicsTable S20: B-CAUSE DemographicsTable S21: TP53 Discovery by studyTable S22: TP53 Discovery GxM <10–5Table S23: PIKCA discovery by studyTable S24: PIK3CA Discovery GxM <10–5Table S25: TP53 and PIK3CA Validation GenotypingTable S26: TP53 multi-ancestry validation GxM ResultsTable S27: TP53 Validation GxM by StudyTable S28: TP53 Validation GxM by AncestryTable S29: PIK3CA Validation GxM ResultsTable S30: PIK3CA Validation GxM by StudyTable S31: PIK3CA Validation GxM by AncestryTable S32: TP53 Validation GxM in MyBrCa StudyTable S33: TP53 Validation GxM in B-CAUSE StudyTable S34: PIK3CA Validation GxM in MyBrCa StudyTable S35: PIK3CA Validation GxM in B-CAUSE Study
Genes (62): AATF, ADGRL2, ALOX5AP, ASIC2, AURKA, CACNA2D3, CD180, CDH11, CDH13, CNTN1, CPNE8, CSF1, CTNNA2, DNAJC1, DRC8, DYNLRB2, EIF3D, ESR1, FAM114A1, FBLN2, FBXO28, FER, FGFR2, GNAI3, HLA-F, IRF8, LDB2, MAMDC2, MRPS23, MSI2, NBAS, NEK2, NPAS3, NQO1, OPRM1, PLA2G7, PLCB1, PRR16, PTPRU, RAB17, RBFOX1, RDM1, RGL1, RGS17, SLC39A10, SMYD3, SORBS1, SPOCK1, SYNRG, TACC2, TAF15, TMEM232, TXNRD1, URB2, USH2A, WARS2, WASF2, WFDC1, WWOX, XPC, ZBTB8A, ZNF385D

Column: media-2.xlsx-S7_PIK3CA_validation_SNVs-Closest_Gene_s
Genes (58): AASDHPPT, ABTB2, ACTR3, ACTRT2, ATP8A2, BCAS1, CAPRIN1, CDC7, CLCA2, CMPK2, COL13A1, CTNNA3, DCC, DCT, DOK6, E2F7, EGR2, EPC1, ETS2, GFRA1, GLI3, GRIA4, GRIP1, IQCH, IRF8, KCNB2, KDM4C, LPAR1, LPIN1, LRATD1, LRRC30, LRRN1, MAP3K7, MGAT5, MINK1, MSANTD4, MTCL1, MTPN, NAT10, PPP2R3B, RBFOX1, RBM6, SCIN, SEMA3E, SEMA6D, SH3BP4, SLC38A1, SLC39A11, SLC44A3, SNX13, SULF1, TARS1, TBC1D22A, TBL1X, TFEB, VIPR2, YBX3, ZNF195
